Paper: PMC10067109
Source: Rummagene, which extracts columns of genes from supplementary tables. Genes are given as human symbols even where the study used another organism, and not in the table's order.

Column: CAM4-12-7498-s002.xlsx-Table_S11-Table_S11_Correlation_between_ABO_gene_expression_and_transcription_factors_related_to_ABO_gene_in_ovarian_tumor_tissues
Caption: patients with A blood group (r = 0.43, p < 0.001) (Figure 4A, Table **S11**)  Table S11. Table S12  Click here for additional data file
Genes (8): ELF5, GATA1, GATA2, NFYA, NFYB, NFYC, RUNX1, SP1
